Gene lists read by software from the paper's tables and supplementary files (Rummagene). Names were converted to human gene symbols, whatever the organism studied; row order is not kept.

Genes (67): RAB8A TPTE RPL41 OR10W1 SHC1 ERCC2 SPTA1 PORCN KBTBD8 PSME2 ARHGAP29 CRTAM CDKN1A SERPINC1 SLC67A1 ACTR1A THG1L LTB4R2 PPM1A POLR2D GNG5 HGSNAT H3C8 KISS1 HDAC8 CRACR2A UGT1A10 H2BC17 OR56A4 SPRR2F SLC17A8 IL1A DDX23 SLC35A1 UBC RAPGEF2 GFAP H2AZ1 PPP1R14A PYCR2 DDR2 EGF MVB12B MRPL58 PGRMC1 TNKS H2BC3 PSMC3 IGFBP3 CHKA GABRB2 GCK THEM4 RGR AKT3 RASGRP1 UBE2F MCM7 POLE4 LRAT H2AX SST H2AC19 SEM1 PSMF1 UBA52 H2AC7
Column: medi-104-e44002-s001.xlsx-Supplementary_table_6-Gene_209

Genes (67): H4C5 MOSPD2 TLR8 SRP68 FGFR4 IL6R H2BC26 GLRA1 VAMP4 ATRIP CCL20 H2AB1 KMT2B TCIRG1 COG5 SEC23A PIK3R6 GPR37 KLK2 LRP8 GRK2 RPL32 H2BC15 RPS27A ATP6V1E1 RNF25 UGT1A3 NCSTN UBE4A MSL1 H2AC12 PAPSS1 UBE3B RCE1 MVK KRTAP19-7 SLC9A4 SRSF5 NPS FLRT3 NUP54 CFL1 HTR7 PSMD6 BTRC SOCS3 LIMK1 TAF1 GORASP2 OR4N4 APOA1 NDEL1 POT1 CNOT6 SART1 HSPA8 ADCY7 TAF7L ACTR2 RETN AP2A1 ADCY6 TUBA1A RPS18 MCPH1 NUP153 FBP1
Column: medi-104-e44002-s001.xlsx-Supplementary_table_6-Gene_210

Genes (66): CD81 PTGES3 GCGR CAPN2 DICER1 PIP4K2B MAN1C1 NUP155 ARID2 POMC MIS12 LIPT1 PSMD6 PSMA1 MAGT1 VEGFB NUP58 DHH ORC2 CSTF3 RPS3A TUBA1C PSMD9 CETN2 H2AC8 NPFFR1 H4C3 PSMC2 RABGGTA RPS28 OR2T10 PSMD1 CCND1 GSTA1 FBXO4 PGM2L1 H4C12 MED25 TAS2R8 DUSP7 DIAPH1 KRTAP5-7 SLC8A2 H2AC15 LEO1 SLC47A2 H2BC12L KCNMB1 NUP85 RPSA GFRA4 BST2 VCP POLR2K FGFR4 PSMD12 HTR5A CENPO FSHR SPIDR PLK1 DNAJC3 CHRNA9 BTBD6 LHX2 ADCY5
Column: medi-104-e44002-s001.xlsx-Supplementary_table_6-Gene_211

Genes (65): CSTF2T TRIM36 TNS4 RB1 PSMF1 OR4F6 FGF9 GFM1 HAUS6 PSMB2 SUPT3H GADL1 PSMD9 ASIC1 ACY1 TRIM3 GTF2E2 CDKN2A H2BC9 PSMC1 PSMD14 ORC4 ADCY9 CAPN13 PSMC2 PSMB9 H2BC14 GNG5 CASP3 OR10K1 TOMM20 KRTAP4-2 TAS2R10 YWHAB RDH12 TMED3 PSMD13 ABI2 COLEC11 VCP RAE1 RPL37 H4C6 PRKCB CYP27B1 RCHY1 H4C4 LRRTM2 ATP5PD HRAS APOA2 MED26 CDKN2D CRYL1 EEA1 MYB TRH GMFG PPP2CA SRC ADM DNM1 SLC36A4 ARHGEF25 CTNNB1
Column: medi-104-e44002-s001.xlsx-Supplementary_table_6-Gene_212

Genes (63): SAR1B LILRB2 RPL32 FGF19 VCPIP1 PSMB5 KPNA3 SUMO1 KRTAP20-1 DNAJA4 RGS12 PPWD1 OR1L1 WRN ACSS3 GTF2H2 RPL36A ZNF419 C2CD3 GNG10 CEP78 SLC11A2 H2BC17 CTSS IAPP SURF1 GLA PSMB3 COG1 GABRR1 MCM8 LHX3 TGFB3 POLR2L CTSZ FBXO40 AR ARHGAP24 DLG4 TAF13 DRD2 NDST2 S1PR1 MRPL1 MIS12 DCUN1D3 SLC22A1 IL3 GNGT2 WDR5 APOA1 EIF4G2 H3C12 AJUBA CLEC2B OR10J5 SELP H2AJ SLC26A11 ESR2 SPTBN1 GSTA2 RRAS
Column: medi-104-e44002-s001.xlsx-Supplementary_table_6-Gene_213

Genes (64): HARS1 MINK1 KRTAP5-9 TRAF6 OR1D2 EGLN3 SLC6A12 ARF4 XRN1 A2M CSF2 POLL GPSM1 DNAJC3 H3C6 H3C8 CCNE1 INCENP H4C11 LTA4H CD247 JAK1 SPSB2 TAF5 DTX3L GPHA2 HNRNPA0 ANAPC1 H3-4 P2RY11 SH3GL2 MAX MAP2K2 H2AC14 SLC9A9 SH3KBP1 IL10RA DCTN5 TRRAP FGF7 MAPK3 H3C7 AMT WASF3 B4GALNT2 TUBB1 ALMS1 CAP1 FAM13A COMMD6 PTK2 UGT1A7 FN1 GNG5 SGIP1 RBBP4 NLGN4X PPM1E TAS2R7 YY1 EPCAM RBM8A FPR2 BMP10
Column: medi-104-e44002-s001.xlsx-Supplementary_table_6-Gene_214

Genes (64): OLFM4 TAS2R9 RPS9 CXCR5 H2AC4 PTPN6 BUB1 FBXW12 H4C13 RGS21 LALBA BIRC2 TRIP12 PABPN1 ENOPH1 TGFA CENPE ALKBH3 PSMA7 RPL24 ADRA2A GPI TP53 H2BC3 KL PSMD2 TRPV4 CXCL12 SLC35C1 UGT1A4 KRTAP10-7 STAT1 RET CEP250 ACAD10 RLBP1 H4C15 COL6A3 CDC16 ADGRE3 DSN1 HDAC1 GNG7 CHRNA7 GNA13 H3C4 PSMB8 PUF60 RPL17 NCOR2 KMT2D NUP93 FPR1 CNOT12 ADCY6 TAF1 CASK PDIA3 TUBA4A RAB32 H2AB1 PEA15 UBE2V2 WDR5
Column: medi-104-e44002-s001.xlsx-Supplementary_table_6-Gene_215

Genes (64): SCNN1A H2AC16 UBC PSMB2 CCR5 TUBB6 YWHAG IL1R2 COPS2 B4GALNT2 ARFGAP1 SSRP1 POLR2C SOST PSMA6 TEK ADH1C ACLY NCBP2 FBLN2 CDC42EP3 RGSL1 DYNLRB2 RNF123 RPS3A H4C16 GLYCTK MAPK3 FGD4 BUB1 RHOG SLC2A4 IRS4 DRD3 H3C11 CHRNB3 SMAD2 VAMP8 POLR2A OR4N5 RPL10 HDAC2 ANAPC11 SRGAP2 TOMM40 NELFE VDR RLN3 ASB17 IQGAP1 H4C14 AKT3 DGKK MAPK8 PSMC3 MRPL36 KRTAP5-4 OR2Y1 TRAT1 ASB13 CBL AKT2 SEM1 KLRB1
Column: medi-104-e44002-s001.xlsx-Supplementary_table_6-Gene_216

Genes (65): UNC5B NEK7 OR56A3 OR7D4 SLC38A1 RPS21 IL1R1 PSMA1 APBB1 CTNNB1 H2AC13 DIAPH1 GNG7 EDNRA CST3 TGFA YWHAG POLR2I CHRNA6 PDPK1 KRAS SPRED1 PSMD7 H4C6 RRP9 ICOS PSMD12 ASB5 SNRPE CCL22 CDC20 CHST14 H2AC19 CHID1 CHPT1 TUBGCP3 H2BC12 IFNA6 CYP2A6 NAPEPLD PSMB10 RUVBL1 CCL23 H2BC9 AIP HCRTR1 SLC25A18 H4C1 EPO BTN3A3 APLN KIF5B SESN3 H2AC8 PSMB3 LONRF1 PSME2 ADAMTS9 RHOF RAB3GAP2 RPTOR RPL37 TCTN2 GOLGA2 CHMP7
Column: medi-104-e44002-s001.xlsx-Supplementary_table_6-Gene_217

Genes (63): FBXL22 UBE2E1 H3-4 PCLAF ANAPC10 BLZF1 PPP3CB CCL17 PSMD6 CBX8 GRIN1 CCRL2 H4C2 DIAPH3 DOLPP1 NUP214 VAV3 IL36R BBC3 PAQR3 IFNA8 SF3A3 H3C1 RPL7 ADH4 CCL28 CXCL16 LPCAT3 NCOR1 OR51M1 SLC8A1 PGM2 OR9G1 GRB2 RPS4Y2 TRIM11 BHMT H2BC17 H4C12 ACTR5 FRS2 EIF4G1 H2AC11 RXFP1 RABGGTA ATP5ME ATM CHMP2A WIPF2 RPS7 RAD23A NUP98 CAND1 SULT1A3 ACTR10 NCAPD3 CACNA1B ULBP1 PCOLCE2 AXIN1 ELOA2 RAB14 RPS4Y1
Column: medi-104-e44002-s001.xlsx-Supplementary_table_6-Gene_218

Genes (62): CALM1 DKK1 H2AC6 SDC2 SLC25A10 PPP6C KSR1 CLU FDX2 FBXO9 CDK1 CENPU SSTR5 TSC2 CAMK2G POLR2K COPS8 MYBL2 CCR2 NUCLEOLIN LPAR3 LAMTOR1 NGF TGFB1 OR6A2 MCHR2 GNG4 ARL13B STX3 H3C6 ASB11 PTPN5 CFL1 H2AC7 GP5 GNB3 PRKCD ALYREF NCOA2 CBX4 PSPH SPTA1 H2AC4 H3C10 TERF2IP NEK2 PSMD7 SH3RF1 NUP62 OR5M3 PIGU H2BC14 SLCO1B3 RPS6KA3 PSMB3 ENGASE PKMYT1 IL33R RPL36 LGALS3 ATG4D ITGA2
Column: medi-104-e44002-s001.xlsx-Supplementary_table_6-Gene_219

Genes (59): SOD1 CASP3 COTL1 ELOC YWHAG SNAP25 NSL1 OR6C70 PPARD CPAP ADCY9 PTPN11 MRPL13 TNFRSF10B GHSR MVD PPFIA3 TUBA4A SNRNP35 RPL10 ZNF175 IQGAP1 DDB1 VWF SLCO1B3 SF3B6 H3C14 MTA2 HECTD2 ELOB DCXR CYSLTR2 KIDINS220 UGT2A2 KLHL9 H4C13 LCN12 ARRB2 USP14 H2BC26 HNF4A RHOD PSME3 OR5J2 RICTOR LIN7C NCAN CUL2 H4C9 YWHAB IL18R1 UBB PTGER4 RPL7A TREML2 PSMD6 AXIN2 SUPT4H1 DENND1A
Column: medi-104-e44002-s001.xlsx-Supplementary_table_6-Gene_220

Genes (62): AKAP1 NFATC2 YOD1 PPP2R1A TAF5 ASB12 AKAP9 SCAI ARHGAP17 UBE2D2 LRR1 UGP2 PSMD9 SMAD4 VPS4B PIK3CA SLC24A3 RHAG PTH RHNO1 CCNC POLR2G PHB1 OR10AG1 FBXL4 OR2V1 SLC6A2 CHI3L1 WTIP GTF2H4 ARPC1B F2 GNG3 H2AC14 DUSP7 ROCK2 CDK1 CRISPLD2 KLKB1 GSTT1 H3C11 HTR3B IL18RAP ADCY1 CHEK1 H2AC17 H3C8 LY96 PPIL6 CHCHD1 KCNJ10 PSMD14 CXXC4 RPL7 RPL28 CENPF MZT2B TRAPPC2L ST8SIA5 NMUR1 H2AC18 H4C3
Column: medi-104-e44002-s001.xlsx-Supplementary_table_6-Gene_221

Genes (60): MRPL52 P2RY6 ZWILCH PSMB8 GPSM2 OR4S2 GRIK4 ROR2 COL5A1 PRKAB2 ERBB2 KBTBD6 PRKACG TUBA1A MEFV A1BG PSMA8 SSRP1 GFRA2 RPA2 GRM1 LGI1 SDC1 RHOQ IL3 SLC16A10 CHIT1 MED23 RNPC3 H2AC25 COPS6 H2BC9 PDGFRA COL1A2 SEM1 RPS15 PPP2R5D HTR3C ELL TMEM219 RAD9A CSTF1 OR7A17 H2BC3 TUBA3E AUH PSMB6 UBA52 HDAC3 F2R H2AB1 SMAD7 CSGALNACT2 DHRS3 IL23A CSK H3C12 RHOT2 SLC36A2 H3C15
Column: medi-104-e44002-s001.xlsx-Supplementary_table_6-Gene_222

Genes (58): CYCS BTN2A1 H4C11 RPL38 ZNF14 H3C1 H4C5 FBXL18 GDNF PLCB3 C3AR1 KRT23 GUSB ACOT13 PSMA5 RAE1 LCK PSMB11 H3-4 TUBAL3 TUBGCP6 KAT5 ACTR10 RPL7A AMPD3 VAV1 PSMB10 HAUS1 SEC16B RNF135 CTSB SLC38A3 RPS3 FGF6 CPPED1 TUBA1C KIF18A STAG1 WDR75 COL4A2 PIP4K2A PSMC3 PAK4 PSMD10 OR6C76 GTF2F2 WNT3A RTP1 IKBKB SLC39A7 RXRB CXCR4 PDPK1 RSPO1 CSF2 KLC2 SOS1 SDC3
Column: medi-104-e44002-s001.xlsx-Supplementary_table_6-Gene_223

Genes (60): PSMB3 SPC25 CDK6 HTRA1 SLC22A2 CPT1B H2AC8 STS TRAPPC9 HLA-A ARPP19 AKT1 RAC3 BTRC DNAJB1 ARNT NELFCD CCND2 GIT1 KIF20A OXER1 H4C6 OR2T1 HMOX2 FAU OR4C46 PRKACG SRSF10 GLUD1 SIAH2 DUSP16 OPN4 CKAP5 GAS6 ADRA1D ERBB4 HCFC1 TRMT112 UBD PIK3CA DKK4 ATF2 DLG2 UBE2L6 PSMD1 H3C4 FEN1 DOCK2 UBC SLC24A5 MAP2K1 SF3B1 KLB KIF2B FIG4 PLXNA3 GLB1 WNT7A HSPH1 FRS2
Column: medi-104-e44002-s001.xlsx-Supplementary_table_6-Gene_224

Genes (59): PSMA1 PSMA7 PIP4K2C UBC CENPH RPL19 EXO1 PAOX UBE2V2 FBXO32 AKAP5 FAM120B FZD7 PLG CUL5 PSMB6 MRPL57 RAD9B NRAS H2BC17 ITK APOBEC3G RET ESRRA IRS1 OPRD1 PYCARD H2AC20 SF3B3 JAM3 PTGFR UBB DLX5 KCNA6 OR4F5 DSG1 OR10P1 CSN2 ADRA2C PHF2 MGAT2 ARHGDIA ARL1 UBA52 CXCR1 RPS27A NUP210 H4C4 SLC29A1 ESRP1 ALG13 CAP1 CENPS SET SRSF7 SLC4A5 H4C9 CXCR6 WNT10B
Column: medi-104-e44002-s001.xlsx-Supplementary_table_6-Gene_225

Genes (59): H2AC14 PSMB11 SLC25A4 NPY POU4F2 HNRNPA1 APIP FBXO22 OR5D14 PROS1 POM121 ANAPC1 B3GNT2 PTK2 INO80E PSMC3 HMGCS1 ZWILCH PNO1 FBN1 APOD SEC13 DYNC1LI1 PRKAA1 MTX1 RAP1A CHRDL1 H2AC21 KCNJ1 H4C16 PRKAG1 PSMD3 VPS35L SFN CDKN2D COPS5 GATAD2A PSME3 CD244 CNKSR1 OAS3 DSC1 EIF1AX H2AZ2 ADORA1 CSNK2A1 PSMB9 ARF4 H3C6 PPP2CB CNTRL UBB CXCL13 OR52W1 S1PR3 RNF130 VAV1 SLC4A9 INSL5
Column: medi-104-e44002-s001.xlsx-Supplementary_table_6-Gene_226

Genes (60): RANBP2 CHMP4A CENPX H2BC12 OR5D18 KLK3 H4C13 STAG2 CCL19 HMGCR GABRA2 F8 GABRG3 TCN1 SPRED1 SLC6A9 SEC22A MYL9 RPA1 KCTD6 PRPF40A RNF111 GYS1 ATR CXCL3 LIMD1 H2BC3 OAS2 CPAP H3C7 CASC3 RPL27 PLAU IQCB1 PFKFB3 NRG4 MFAP4 RPL4 THADA AJUBA AP1S3 PYGO1 FOXO4 SLC27A6 RAMP3 BTNL8 COG7 GNAT3 MLST8 CAPZA1 CTSH PSMA5 CAV1 SST TEC RPS3 NEK6 KBTBD13 BAIAP2 OR4B1
Column: medi-104-e44002-s001.xlsx-Supplementary_table_6-Gene_227

Genes (60): LAMC1 RHOU CALCB TUBA3E MET PRMT6 LNPEP H4C5 LMAN2 MICOS10 CAMK2D ITPR2 TRIM63 JAG1 AHCTF1 UBE2V2 H3-3B F9 SLC12A7 H2BC21 KRT37 RPL22 KIF18A PGK2 TUBB6 RASAL1 CERT1 GP1BA TAF15 DLG4 OSTF1 RXFP4 PSEN2 SRGN CXCL5 OR10T2 GHRL BMI1 ATP8B4 H3C11 PCBP2 UBE2C GPS1 XRCC4 ASB14 CDKN1C CACNB4 MMP10 ARHGEF19 POU4F1 SLC30A10 MRPL11 NEK9 UBB H2AC4 FRS2 H2BC15 FAU SOX7 ERCC2
Column: medi-104-e44002-s001.xlsx-Supplementary_table_6-Gene_228

Genes (58): KPNA2 RPL15 HAS2 RASAL3 NRTN CCNA2 H3C14 CASP2 KDM6B PPP2R5E ARSB RAG1 UBE2E3 CEP83 KCNK13 SPRY2 PTPRA AHCYL1 UMOD H2BC12L ITGB3BP GNG2 PPIB GJA8 USP18 NMT2 MLH3 PSMD2 SLC39A10 LAMTOR2 RIPK2 ADGRE5 MC5R GNB2 MED13 ITPR2 CYSLTR1 HTR5A RPS27A SKP1 H2AC8 E2F1 GTF2H5 IL26 UBB SGO1 PPBP CCDC22 HNMT OR6P1 SRSF4 NCF1 DDX42 CD36 JMY RHOG KLHL41 H2BC9
Column: medi-104-e44002-s001.xlsx-Supplementary_table_6-Gene_229

Genes (60): SERPINA3 SAA1 FBXW5 RDH14 KIF2C FZD1 KSR2 DLAT GNG12 H4C1 RPS16 TNS3 GJB6 KLK2 TERF2 PPP2CA PDE1B SLC25A29 RAD17 NFRKB WDR77 SRP72 H4C4 H2BC13 H2AC18 DDX39B POLR2D NLN PLCB1 H2BC1 SEC24A OR9Q1 PSMB9 PF4 PFN1 ZKSCAN1 GRB2 HS6ST2 IRS1 POM121C OR11H4 HOMER1 RANBP2 NUP43 MAU2 ARTN RENBP IKBKB RPRD1B BBS1 PRKCA MMP10 CD63 TRAPPC1 H3C1 ATP6V0E1 IFNG UBE2E1 ARHGEF11 CKAP5
Column: medi-104-e44002-s001.xlsx-Supplementary_table_6-Gene_230

Genes (59): NUP107 GSDMD PIK3R3 PPIA CDC16 OR9Q2 GNS RPS27 MYH10 CAMK2D SLC22A4 CAMK4 HTR6 KCTD7 BUB3 NANP EHHADH TNFRSF21 H2BC18 GNG10 FGG PRKN MGMT LTBP3 MED31 CDK2 GTF2E1 ASB9 NUF2 HSPA12B YWHAB TAF9 GJA3 CENPS AP2A2 SEC24A PSMB3 UBB XCR1 H4C2 MAT1A KAT5 NRG4 MRPS22 CEP135 FUT3 ELOC TAF6 RNMT PDE1B RAC1 CENPL CXCL1 UBE2Z LSM2 AKT2 PRKAR2A OR4D11 SMG7
Column: medi-104-e44002-s001.xlsx-Supplementary_table_6-Gene_231

Genes (58): TBC1D15 MASTL GNB4 OR11H6 FGA EIF3F TNKS CCR9 PTPN1 H4C9 ABAT FASLG TERF1 PCCB LRP1 CD86 SERPINE1 MICOS13 PSMA8 TUBGCP2 GLB1 POLH RBKS H3C15 POLR2I H3C10 ELOC GAN HGS PTPN6 SLC2A7 H3C7 WNT9B DCTN4 ACAD8 OTUD3 CCNE2 GRIA4 RNF34 H2AJ TRPC4 STAM NFE2 TUBAL3 SMAD7 BCAS2 PSMD11 DHX16 PLB1 PPP2CB S100A8 PIK3R1 MOV10 RBBP7 TMBIM1 PSMD4 TNXB PHB1
Column: medi-104-e44002-s001.xlsx-Supplementary_table_6-Gene_232

Genes (59): GAA ATP6V1A BCHE BMP1 TGFB1 OR4K17 CDC42EP5 CDKN2B H2AC14 FBXO17 NHLRC2 CHD3 UBE3A CNOT8 MAGT1 RPA3 RPS6KA1 DCTN2 SARNP ADH1C SLC22A5 SPSB1 PSMB3 KRT32 QDPR RHNO1 CCR1 BRCC3 ASAH1 PSMB4 OR13F1 EHMT2 NANOG PSMD1 TRHR ABI1 TMPO RMI2 FGB RASA1 CLIP1 H2AC4 RHOB PSMA8 EPHB2 SRSF11 GPR83 UBB RBBP8 AURKB GRM1 GABRR3 GIP SKA1 TUBA1B CCNA1 MRPL48 CAB39 OCRL
Column: medi-104-e44002-s001.xlsx-Supplementary_table_6-Gene_233

Genes (56): SLC2A10 FLNA ATP6V1G1 SFN NCAPH GFRA2 MC3R H2BC15 PTGIR CKAP5 USP11 RPS19 RHO PTPRD RNPS1 DYNC1LI1 NUP205 UBR1 CKAP4 OR13C8 CSTF2 RAD9A COL3A1 COPA SDC4 TDO2 EGFR FBXL14 AURKAIP1 SCAP OR10H4 CDKN2A MAN2B1 GNG5 SETD9 PSMD13 MYH11 UBB EZH2 VHL CHST11 PRPF3 RASGRP4 TMED10 ABCC5 CREB1 RNF7 KAT2A H2BC3 GINS2 CMKLR1 GRIN2A RCC2 H4C15 OPRM1 PSMB3
Column: medi-104-e44002-s001.xlsx-Supplementary_table_6-Gene_234

Genes (57): H4C1 FOXO3 RAC1 PIKFYVE PREX1 KCNJ16 CXCR5 MND1 SLC28A3 TUBA8 BUB1B FZD4 ANAPC2 EBNA1BP2 H2AJ PGAM1 UBE2J2 LAMTOR5 GDNF NUP62 LIG1 RPLP2 RNF139 OR2AK2 PLCG1 PSMD10 TIMP1 P2RY14 FAM3C ADAM9 IL16 NFKBIB UNC119B CLCN2 ELMO1 CAMK2G HDAC8 GLI3 MUS81 KRAS PRKCD CBLB NCBP1 HAUS8 CNTNAP1 ACMSD FBXW10 INSR PAK2 TAF9B OR51B6 H4C5 CENPC H4C14 CCZ1 RRAGA MAPK14
Column: medi-104-e44002-s001.xlsx-Supplementary_table_6-Gene_235

Genes (56): FUT3 RELB SOD2 SLC4A3 H4C15 NRGN HIKESHI NMRAL1 EFNB3 PPP2R1A RPS27 H2AC19 TUBG1 PRKX BRPF1 SRC TUBB6 PSMA2 CTRB1 ACTR1B NUMB H2AC6 NSUN4 P2RY2 TBL1X USP7 CDC26 FGF23 CLTA OR4L1 PSG8 OR5W2 SEC13 PPIL3 PHC2 RASGRP1 DNAJC3 KIF18A PRKCE DSEL FRS3 IQGAP2 H4C2 METAP1 CTBP2 MAP2K1 CCR5 UBE2Q1 POMC ERLIN2 VPS37A H2AC8 SLC9A8 SDC4 KAT5 DBNL
Column: medi-104-e44002-s001.xlsx-Supplementary_table_6-Gene_236

Genes (56): RPL30 ISY1 SLC22A12 LRTOMT RETN SERPINH1 GRM2 PSMD1 EXO1 OR4K13 SSNA1 MAP2K6 ATP1B4 PSMD2 UTP25 B3GALT1 GPD2 H4C4 RHEB PSMB7 H3C10 EDN3 PIK3CD IRS1 CCNB2 CEACAM8 STEAP3 FGFBP1 IL17A MC5R AGO4 CTRB2 MCRS1 TUFM TOP3A SERPINA1 CSF3R ZAP70 FBXL13 ARHGAP26 PSMA8 POLR2K MAP3K11 PRKCA DPAGT1 RPL18A H4C12 PSME3 OPTN PTH1R PDS5A OR2T27 CNTN6 H4C14 UGGT2 FANCC
Column: medi-104-e44002-s001.xlsx-Supplementary_table_6-Gene_237

Genes (54): SLC30A3 SYF2 SEC13 GRM4 VRK3 ITGA4 LIG4 CLTB AZIN1 NPY1R EIF3K ACADL ETS1 TOP2A KCNJ12 PTGER1 DUSP1 MSLN LRP1 GRIA1 NOTCH1 COL4A3 CHL1 ATM TRRAP TLR2 BPGM SLC22A6 PSMD1 H2BC5 H2BC14 LIMK2 IL17F UBE2N PSMC2 SLC5A5 H2AC19 RBM8A PTK2 F13A1 ALG14 FGFBP2 HDAC3 OR4F21 OR52B6 CHD9 ZWINT NFKB1 PRKAG2 CDC25C H2BC1 GPR4 SUV39H1 PDGFA
Column: medi-104-e44002-s001.xlsx-Supplementary_table_6-Gene_238

Genes (53): PRCP NUP93 RPS25 HCRT CNOT11 YAP1 NPY5R VAV3 FUT9 HTR1A SERPINB6 GLMN SLC29A3 H2AC13 LUZP4 PTEN TEK FGD2 PECR NXF2 GCK PSAP OR6C75 NUP210 TUBA1B ADCY8 H4C8 MANEA HMGA2 NRG4 H3C7 KMT2B FARSA GAB1 PIK3R2 SKA2 ATR OR4K5 GPI KLK7 SV2A SYN3 CARNMT1 CAMK2G CDKN2C STAT5B RUVBL1 OR2B6 TRIM38 PSMD14 RPS27 TBL1XR1 CDK4
Column: medi-104-e44002-s001.xlsx-Supplementary_table_6-Gene_239

Genes (56): MYD88 DYNC1I1 UBC GRIP1 RMI1 SPTBN2 FBXW8 ROCK2 PSMD4 TCF7L2 CFD SLC9A2 TCP1 ELL GNG7 CXCL16 H4C12 OPN5 PPP2R1B COL22A1 PSMD7 H3C8 TREM1 RPA1 GGH H3C13 OR4N2 POFUT3 ARHGAP18 GATA3 PPP2R5D MDM2 H2AC4 H2AC11 ADCY1 HTR3E GADD45GIP1 RPL34 BTG2 TMEM11 ASB16 NXF2B CENPS CDK1 RAB9B RPL30 SLC34A3 PLD3 GPR35 OR51I2 CPSF3 ASB3 GOLGB1 CENPK NEU2 RBBP7
Column: medi-104-e44002-s001.xlsx-Supplementary_table_6-Gene_240

Genes (55): HEATR1 PPA1 GPER1 ABCB6 GSK3A RAB9A DYNC1LI2 GRK2 PSMB4 HRAS CALM1 H2AC7 FHL2 CXCL6 SDCBP GMPPB CCNF VEGFA HTR3D CNKSR2 UBB SOS1 HPSE2 H2BC14 MAP2K5 OR4M1 FZD8 RPS15A KCNMA1 ABCC4 PSMD3 HPD H3-3B SDC2 POLD4 TUBA8 TUBAL3 AURKB NR3C2 H2AB1 PLCG2 PSMD4 OPTN PPARGC1A G6PD GATA1 TIAM2 COG4 HTR1F KBTBD7 UBE2C SSTR5 OR7D2 POM121C CD33
Column: medi-104-e44002-s001.xlsx-Supplementary_table_6-Gene_241

Genes (54): ITGAM BAG3 TAF7L TSPAN7 RTP5 AXIN1 CTNNBIP1 ZNF385A GABRA5 HPSE KLHL21 FOXO1 COL4A2 PRKD3 RASA4 THBS1 PSMB4 CD207 CDK5 EGLN1 H4C1 KIF25 ADCY5 CDK2 ADAM10 CCR5 MED13 BBS10 RAB38 DIAPH2 PSMD4 PCNA SIGLEC5 BTC SPSB4 ERCC4 SLC5A7 IQGAP3 CWC25 SSR4 NRTN H2BC26 WNT1 GHR HTR1D TOR4A SOCS2 GNG3 HSPA8 SPTBN2 OR5AN1 SET RCC2 SLC9A6
Column: medi-104-e44002-s001.xlsx-Supplementary_table_6-Gene_242

Genes (53): PSMB4 LPIN3 RAP1A GNG2 PSMD12 HDLBP RMI2 KCNS2 PCNT FZD2 STX16 CRTAP HSPA9 RAB3D OR2AG2 ARHGAP36 GLE1 RGCC RPS13 TNKS H4C2 PRKACG FBXO41 CNIH2 CALM1 TUBA1B TUBA3E DUSP4 ACTG1 GPR18 TAF9 SLC5A3 USP10 EXOC3 MRPL14 PRKAA2 CSPG4 GNG7 GPHB5 NUP42 ACTR2 MSI1 CDK6 KSR2 H4C6 PSMD2 WNT4 IRF1 CPSF4 ADAM10 PLEKHA3 MED31 UBC
Column: medi-104-e44002-s001.xlsx-Supplementary_table_6-Gene_243

Genes (55): HBEGF OXGR1 H3C8 OR7A5 INTS6 MAPT CTSS ADAM17 SLC44A4 PC VPS28 MRPS23 H2BC17 TAOK1 GRIN1 PSMD9 DHCR24 CBLL2 OR4C5 KLC1 SMARCD2 DNAJC13 CAPZA1 PSMD1 SKA2 GPBAR1 OXER1 HSPB8 IL6 CBLL1 ARHGAP39 ALDH4A1 F5 H2AC6 H2BC12 PTK2B VAMP7 COL24A1 LRFN2 BBS12 SLC1A4 FGG RBBP4 FBXO31 H2AC20 PTGER2 H3C10 HJURP FCF1 RAB1B RUVBL1 ABI2 EPHA7 PPP2R1A CCNA1
Column: medi-104-e44002-s001.xlsx-Supplementary_table_6-Gene_244

Genes (53): H2AB1 PRKAG1 AGAP2 FGG PHC3 MAPK3 H3C6 DCTN2 POLE SLC18A3 RPL8 CCR8 BCL2L11 B4GAT1 GALR1 FZD5 MRPS11 GP1BB UROC1 MYF6 ZC3HAV1 GRK4 SLC35B4 IL12B ITGAV PIK3R2 CHEK2 TXN KNTC1 ANAPC1 UBE2I ATP6V1B1 PACSIN1 KBTBD8 PMF1 NPTN UBE2O FGA IDH1 RFC3 SMNDC1 RNF19B PAK1 GRB2 OR6C6 B9D2 PSMD11 CD80 MDM4 OR4C3 ERCC3 SCP2 F10
Column: medi-104-e44002-s001.xlsx-Supplementary_table_6-Gene_245

Genes (53): OPRL1 PSMC2 FGB RNF25 ARL2 MECR RASGRF2 H4C13 IDH2 INCENP RCL1 FUT1 F2 E2F5 LAMC1 CBS OR4S1 PSMB7 CCKAR PRKAR1B RANBP2 PPP2R5E MET LMNA FGA SLC35D1 TOP3A H2AC18 H2BC21 MYF5 ERBB4 H2BC11 RAB3A ITGAV SCRIB SLC6A1 ANAPC2 HIPK1 PRKCG CCR2 EREG NUP93 USP8 DOLK GNGT2 MPIG6B KAT2A MRPL41 OR6N2 FBXO2 KNTC1 ELOB CBX2
Column: medi-104-e44002-s001.xlsx-Supplementary_table_6-Gene_246

Genes (53): KIF25 COX18 PSMD6 FMNL1 POLR2C LY6G6F APH1B POLR2L OR2G6 CDKN1A GLIPR1 KRT18 DSN1 LMNB1 ATP6V0A4 DCTN3 RRH EXOC7 DDI2 AP2M1 OR4X1 PSMC2 FRAT2 H3C11 MRPS16 FBXO6 PROK2 RAP1B CCNB1 COL1A1 CDC26 CHST2 WNT3A H4C6 NPBWR2 ALG10B SYN2 FGB PIK3CA CCP110 SLC2A1 FTCD PLA2G4A H2BC21 LFNG TUBB4B RASGRP4 PLXNC1 TNIK ADCY6 NUP43 H2BC18 PTPN11
Column: medi-104-e44002-s001.xlsx-Supplementary_table_6-Gene_247

Genes (51): GGA3 PSMA8 MEX3C TOPBP1 WBP4 RCHY1 RPS17 CDK7 H2BC17 H2BC13 STX1A RNF40 MAGOHB SLC26A6 F2RL3 NUP153 CEP97 HDAC5 TAX1BP1 TUBB2A ITGB1 COL8A2 FLT3 SSTR2 RAC1 RPL8 PRLR TMSB4X UBE2N CXCR1 PSMB8 SLC15A4 PNOC CHST1 RASGRP1 CILP ATP6V0B BTC OR56A5 IFNL1 PSMD7 H2BC9 SPC24 ELOC NRG1 RPL26 NCF2 C3 HAO2 TUBB6 SOX2
Column: medi-104-e44002-s001.xlsx-Supplementary_table_6-Gene_248

Genes (54): AKT3 LPIN1 IL4 MAP3K11 FBXO40 H3C1 CSF1R SCN2A GLUD2 LAT MBD5 BRCC3 UBE2U SEC24C CHRM4 MEAF6 EXOSC8 NUP85 GNG13 AXIN1 ABCD3 PLCB1 FGF5 SMURF2 ARPC3 LEMD2 RPL29 TAF6 CENPU RAB11A GNG4 NOD1 GNRH2 OR14I1 MAPK11 MAOA PSMC2 TRIP10 SLC5A8 ADORA1 B3GALT6 LAMB2 GNPAT TUBB2B DKK2 CACNA2D3 TRAF6 GPR84 RPL35A OR51V1 GEN1 H3C6 HNRNPA2B1 PSMA8
Column: medi-104-e44002-s001.xlsx-Supplementary_table_6-Gene_249

Genes (52): PSMF1 H2AC12 PSMD13 MYO6 CCNH HMGA1 CEP63 FGF2 NAGS ETF1 B3GNT4 SCN7A PSMD2 CD160 S1PR4 TPSAB1 AP2A2 PSMD1 TWIST1 PPP1CC PSMB10 CASP2 NANOG EPGN SLC6A14 CX3CR1 HSPA13 AP1S1 YWHAE GNAT3 SCG3 DTX3L IL5 IHH KCNJ6 MAN1B1 NUP35 OR2L13 S1PR5 TAF1C RMI1 TUBA4A ACADM TUBA3E RHOF ARIH2 SRPRA SLC35A3 PIK3AP1 POLR2H NAPB H4C9
Column: medi-104-e44002-s001.xlsx-Supplementary_table_6-Gene_250

Genes (53): H4C13 GNG11 TBC1D20 RIPK2 MAP2K6 KCNJ15 EGF ACTR1A FBXW12 PDAP1 CXCL3 SLC27A2 NF2 ST8SIA3 BSG MOV10 SPC25 RPS6KB2 CNTFR RPL26 TSC2 AGTR2 SLC5A9 RASA2 FUT2 OR5K4 RAD23A CDC20 H2AC14 CHRNG MCM8 UBE2N OR52E2 C1GALT1 ORM2 ACTG1 SPTBN2 RFC4 VDAC1 CABLES1 MRPL54 MAPK14 UTP20 PSMB7 ZNRF3 PPP1CC ERCC3 TUBB SKP1 PLA2G2D GRPR BDKRB2 H3-3A
Column: medi-104-e44002-s001.xlsx-Supplementary_table_6-Gene_251

Genes (52): TMEM115 ANTXR2 H2BC3 CDCA8 RNF123 ATRIP HRAS SGO2 TUBA8 ASB8 NUP54 CENPH CAPZA3 ORM1 NUP155 MAX TALDO1 ASRGL1 FGF18 UBE2W UBA52 COL2A1 ERCC6L SRP14 NCBP1 WASL OR51L1 CSF1 CXCL5 H3C13 EIF3C LAMTOR3 GNGT1 CXCR2 ZNF500 APOA1 AP2A1 H2AC6 PSMA2 WDR83 OR6M1 HMGCL CAP2 NUP205 EFEMP2 PIK3R3 H2AC15 MCF2L RPL21 SLC38A9 MTNR1A KCNB1
Column: medi-104-e44002-s001.xlsx-Supplementary_table_6-Gene_252

Genes (52): RPS27L ATF1 FFAR2 TUBB4B SLC8A2 RAB2A RPL35 CTSD RHOG RPL29 DUSP8 KREMEN1 EPB41 BAG4 PPP2CA SRC KLHL11 OR8A1 GNG10 COL6A5 RANBP2 UBE2D3 GPC5 OXTR IQGAP1 BET1L CENPP ASB5 GNAI1 PPBP OR51G2 CNGA2 IMPDH1 DUSP6 KLC1 PIK3R3 GABARAPL1 FYTTD1 RICTOR ORC3 CEP250 GCK RPL22L1 CLASP2 PSMB11 EEF1A1 H3C11 H4C5 STUB1 BTC FNTA CCNC
Column: medi-104-e44002-s001.xlsx-Supplementary_table_6-Gene_253

Genes (52): BAG4 DYNLT2 COL9A1 PSMA2 GJD2 H2AC20 H2AC8 CHRM2 POLR2A PF4 ELF2 ATP10B USP17L2 UBE2I OR6K2 B3GNT3 FGF1 OR51A7 CD19 ITGAX GFUS CDK4 FGF7 IL13RA2 FAAH ZFYVE9 FFAR1 UBE3D NUP58 IL3RA ANAPC10 MTERF4 SLC1A1 RAG2 VPREB3 PSMD6 DAG1 AHCYL1 TLN1 CENPP TUBAL3 AHCTF1 H2AX H2BC9 HAAO AVPR2 SELENOP TUBA3C ZNRF2 CDK5 MRPL30 PSMB2
Column: medi-104-e44002-s001.xlsx-Supplementary_table_6-Gene_254

Genes (53): OR51T1 RB1 COX6C IL2 AMER1 NRG1 F2R PSMD2 ANAPC7 IGLL1 APOO ESPL1 VAMP7 H2AX FUT7 CCR7 H4C4 TUBGCP3 OR10J1 ELOB FBXO30 MPI LIFR PPP2R5E LYN GALNS IGF1R RPL5 H3C1 FANCB H2AZ1 HSD11B1 IFNLR1 RNF182 MED23 PHYKPL CACFD1 DCTN6 JUN PDHA2 ERAP1 SGK1 MRPL40 USP17L15 CD72 CXCL1 CACNA1E RPL9 MASP1 SEC13 LIMK1 HTR1E TGFBR1
Column: medi-104-e44002-s001.xlsx-Supplementary_table_6-Gene_255

Genes (50): YWHAZ RGS14 RAB3IP TMC6 NOXA1 MAD2L1 ITGB3 IL9R CHST13 C5 UCN RBL2 H4C9 RPS23 ERAP2 DNAJA4 RPS12 SLX1B RAC2 FBXL5 H2BC26 KIT RPS6 FBXW7 CALM1 PENK DPM3 DYNC1LI2 H2BC21 A2M RPL22L1 USP17L3 CHRNB2 OSBPL9 PRKCG OR2T2 PSMD13 TUSC3 POLR2H PCSK6 PDGFRB TRMT13 GRB2 ETS2 HSPA2 ETV4 OGN PRKCA PJA1 MAPK11
Column: medi-104-e44002-s001.xlsx-Supplementary_table_6-Gene_256

Genes (53): H2AC14 NUCB1 BCL6 PECAM1 CYBB OR51S1 USP17L5 ESYT2 NKX3-2 EIF4EBP1 H4C3 MAP1LC3B H2BC5 OR2C3 TUBB2A UNC13B SLC16A7 DNM1 AP2M1 CD28 PERP PSMD6 AVPR2 BORA CCL13 PFKL GRIN1 TP53INP1 RPL39L CXCL10 NTRK3 VAMP8 FUCA1 SIAH2 ANAPC10 HNRNPA2B1 IL17C H3C7 OBSCN SRY CD151 EVL NRG3 NUP214 CCR1 SH3GL2 SGSH UBA7 DOCK4 TJP1 RXRA EPS15L1 BRAF
Column: medi-104-e44002-s001.xlsx-Supplementary_table_6-Gene_257

Genes (53): ADRA2B CHST15 TUBB2B USP17L12 RPL14 PLEC ASB11 RPS14 CD86 NRG2 WRN KIF24 PKMYT1 F13A1 OR51F2 GRIN3A RIGI NUP42 ERLIN1 JUN IRS2 RHO H4C8 CALR CXCL11 APOA1 DYNC1H1 ERBB4 PPARGC1A MINK1 CCND3 GRIN2C H2BC13 PPL PPM1K BRF2 MRM2 TRPM2 BUB3 RNF41 OR10S1 LHB RGS13 H2BC3 FURIN CALU UTS2R NIPBL NOXO1 RAD51B CASQ2 H2AC4 TUBA4A
Column: medi-104-e44002-s001.xlsx-Supplementary_table_6-Gene_258

Genes (51): CUBN FGF17 P2RY13 ASB18 TP53 PDE11A USP17L30 FGD3 ODF2 ABCG2 PTTG1 SH3GL3 PPARA ELOVL4 MAPK8 RPL9 RASA3 DGKK SUZ12 CHMP4C TUBA4A SLC2A5 PIK3R4 HECTD2 SDCBP PADI6 SKA1 EXT1 KPNA1 MCFD2 GABBR1 NRXN1 UBE2B PSMD12 CCND1 TUBB4A NCF1 ROR1 GSPT2 GRM2 DDX39A NPLOC4 INTS9 TAF3 SHANK1 CDKN1A HIP1 P2RY12 FAM120B OR2T35 GRB2
Column: medi-104-e44002-s001.xlsx-Supplementary_table_6-Gene_259

Genes (52): MED28 LRR1 KPNA2 H2AC16 PPP6R1 OR8D1 TRPM6 H4C1 NPY1R PPP3CB ISLR PSMD4 IARS1 TRPC6 BGN NRAS TMEM216 CISH EXOSC9 UBA7 RPL39L EDN2 ERBB4 PSIP1 MRTFA RAD21 CXCL8 PIK3R6 ANAPC11 TRIM32 FGF3 USP17L26 PTPN11 EREG RHOC YWHAH DYNC1I1 TRAPPC5 SMC2 TSC1 CAPN12 ADCY9 H4C11 PSMA5 AKAP9 GTF2H1 RXFP3 PDPK1 NBN FGF8 OR14C36 SEMA5A
Column: medi-104-e44002-s001.xlsx-Supplementary_table_6-Gene_260

Genes (52): NCOR1 PIAS4 BGN TAS2R3 BLM TNKS2 UBAP1 NDRG1 MRPL21 KIF5A SHANK2 CCAR2 CDK5RAP2 CD53 KBTBD6 PSMC3 PSMD9 H2AC7 SEM1 GNAT3 MAPKAPK3 MAP3K8 RPTOR IL1B SRSF6 USP17L25 AIMP1 FANCF DYNC2H1 COPG1 MAF1 GALR2 HS3ST4 FBXW2 UBE2E2 CNOT6 PRKG1 H4C5 PTPN11 H4C2 PIP4P1 RDX COPB1 RAB14 SPRED3 NPY5R NPC2 OR4Q2 PSMB4 SDC2 OR2M7 ATP1B2
Column: medi-104-e44002-s001.xlsx-Supplementary_table_6-Gene_261

Genes (51): TAS2R4 PSMB7 PAK2 OR2T12 H2AC8 CDKN1B COL18A1 OR2T3 PSMD4 HCAR2 ST8SIA4 H4C16 PSMC3 E2F7 CBX8 USP17L1 PSMD13 SLC25A10 TIAM1 KPNA2 RPLP1 CTBP1 GTF2A1 RANBP10 NEURL1 MAPKAP1 CEP57 SNRNP27 GPR183 VAMP2 TSPAN14 IL37 KDSR PRTN3 GNG3 SLC35C1 H2BC26 H3C10 ASB7 SLC45A2 EIF4G1 IFT140 INTS10 TUBGCP6 F2RL2 RPS26 CHEK2 TGFB1 KIF1C FKBP1B CREG1
Column: medi-104-e44002-s001.xlsx-Supplementary_table_6-Gene_262

Genes (50): TADA2A GNG10 PERM1 BTRC ANAPC16 BRD7 DPYSL3 AREL1 CLTC GSR RPL37A ETFB H2BC12 PTGDR2 F2RL1 BUB1B USP17L28 TAS2R5 PAK6 GPC6 H2AC20 BCL9L AP1M2 IL1A DKK1 PSPN MYC TAS2R1 DOCK6 GTF2H3 PSMB4 WDR45B FBXL7 RPL10L ACOT2 OR2T33 FLNA FAM131B SLC1A7 MGAT4C SLC17A5 PIK3R4 YWHAH FCGR2A MPHOSPH10 EMILIN3 OR5AC2 PSMD3 EPGN SERINC5
Column: medi-104-e44002-s001.xlsx-Supplementary_table_6-Gene_263

Genes (51): DCTN3 RPL12 TRAPPC6B P2RX1 FGF16 H4C4 KLHL25 UNC5A CUTC PSMF1 VDR NEDD8 ELOVL3 HTR4 CCL20 CHST6 H4C3 RPS14 H2BC21 CENPN PRKAA2 ACTG1 CEACAM5 CUL5 RRP36 DEDD2 ADAM10 CBX4 MAPK12 OR14A16 RPL36AL COX11 GNG2 LCK MDM4 SEC13 TAS1R3 TNFRSF10A PMCH ADGRE2 RPL28 FLG2 SHC1 TUBA4B P4HB POT1 CD274 KIF1A USP17L10 ADCYAP1 OR2AJ1
Column: medi-104-e44002-s001.xlsx-Supplementary_table_6-Gene_264

Genes (50): KBTBD7 WNT7B MTA1 TFDP2 SNRPC OR52K1 DUSP8 POMC RFC5 PDZD11 TUBB4B TUBB3 PPP2CB GPR37L1 TAF3 SHH FMNL2 SEMA6D PSMB8 NF1 BABAM1 GPAM HERC2 TMPRSS6 GFRA4 B3GALT5 ERBB2 SUMO3 DYNC1H1 TAF10 S100A8 SOD1 TRAIP ACTN4 ALG12 LDLR ALDH7A1 USP17L29 TUBB2A MRPL42 OR7A10 B2M GPR132 PRKCB KPNB1 RPL19 PSMC2 LMNA OR2T8 KCNJ9
Column: medi-104-e44002-s001.xlsx-Supplementary_table_6-Gene_265

Genes (50): PSMB10 OR7C2 SDR9C7 ARPP19 PSMD14 KAT2B FBF1 NCK1 OR2G3 ICAM2 BNIP3L PSMB2 PSMD3 APOE FGFR4 GATA5 TUBB2B GPER1 CD80 H3C7 IL3RA AKAP1 RPL10L H2AX PSMC3 COL4A1 SRC PDIA3 UBE2F WTIP RPS4X TUBB8 IFNG RBBP4 PGP H2BC13 CBX6 CCR3 PIP4K2C TUBA8 SPTBN5 USP17L24 NAPA RPS10 LRRTM1 GRB7 S100A7 OR11G2 ACAT2 NDEL1
Column: medi-104-e44002-s001.xlsx-Supplementary_table_6-Gene_266

Genes (48): APOBEC2 PSMD13 SLC7A10 RAD51D SPTBN1 ILF2 KCNF1 RPL36AL RNF43 PSMD12 KIF1A SOCS3 CGB3 YWHAB GPR37 HS6ST3 PLK1 MAPKAPK2 PSMD11 GABRQ ACTR2 KDELR1 H2AC4 PRKAR2A PRKX UBA52 BTRC H3C12 PSMA1 NUDT14 STAT5A OR2G2 PSMB6 NPBWR1 NUMA1 OR2T4 RPL23A KIF18A NFYB FZD6 ABCC11 MAML1 TRRAP FBXO22 USP17L13 VAV1 COL14A1 RHPN1
Column: medi-104-e44002-s001.xlsx-Supplementary_table_6-Gene_267

Genes (50): EPHX2 GOLGA2 DEGS1 NUP35 SNX9 CDKN2D F2RL3 DYNC1H1 CDK12 CCR4 HABP4 NOP2 DHX58 NRG3 RIOK1 WASF2 RAB3D KCTD6 HYAL3 ELK1 KPNB1 PSMB11 UBE2G2 IRAK1 CUL5 SH3GL1 TCF4 PPP1R13L RPS24 OR8B8 ADCY7 H4C11 PSMC3 NAPEPLD USP17L11 KCNJ3 PPP2R1B FAAP100 TSHR HES1 OR2B11 RPL10A COL4A5 GRIN2B FN1 ST6GALNAC3 PSMA5 PILRB SYNGAP1 S1PR1
Column: medi-104-e44002-s001.xlsx-Supplementary_table_6-Gene_268

Genes (48): PDLIM5 PLBD1 RPL39 TFPT OXGR1 COL6A1 BRCC3 C1orf35 GPT2 RAB5C F12 H3-3A PSMC2 FPR2 BTBD6 H4C1 ITGAV H2BC15 PDGFA CLTA RPP40 COPB2 H2BC5 FOXO4 NEFL GNG13 H3C4 PIK3CA TAF10 STAT1 MAP2K2 ARNT CHD4 OR1J2 GATAD2A TLE1 GPR39 TAP1 AGRN FCHO1 TUBA1A RHD GALK1 AJUBA IFT70A IRS2 ERCC2 RPL24
Column: medi-104-e44002-s001.xlsx-Supplementary_table_6-Gene_269

Genes (50): CDC25C RASA3 MIS18BP1 TUBA1C KNL1 IGFBP7 GPR150 RETN CAP1 PRDX2 H2AC17 RPL27A USP7 AVPR1A APH1B ARL8A MRPL38 GABRB1 PRKAB1 CANX UBOX5 RBBP6 USP17L27 CHP1 FABP3 ACO1 CKB H2AC7 RPS27A VAT1 RAB3A CHMP2A NUP88 UBE2V2 IL1R2 COL25A1 OR10D3 SPTAN1 NCBP2 NUP153 OR1E2 TMED9 NPW PSMD13 COL6A2 SYVN1 TUBA3C FPR1 H4C16 H2BC12L
Column: medi-104-e44002-s001.xlsx-Supplementary_table_6-Gene_270

Genes (50): F8 NHLRC1 COPE DUSP3 USP17L4 GRIK3 MIS12 VARS1 PIK3CA CLTA UBE2E3 B2M PLXNA1 OPTC IL1R1 DYNC1LI1 MLST8 HAUS2 WWP1 FGF3 CDKN1C GNG11 LRP5 SOCS1 NRG3 OR2D3 CNOT1 RAP1B OR6N1 PSMB9 SFI1 HIP1R PHC1 GALR1 ISG15 CSF2RA H4C2 ASPG PSMD6 STK11IP H4C8 RBSN H2BC12 SEMA7A PSMD11 AKT1 RLN3 NPB MED25 H2BC26
Column: medi-104-e44002-s001.xlsx-Supplementary_table_6-Gene_271

Genes (50): NCF1 SPRED2 UPF3B ITPR2 ADRA2C ATP7B PCBD1 FGF19 SPRED3 TUBA3C ACVR2B H3C10 COX6A1 OR6B3 UBE2E1 GNGT1 MAP2K6 TRPC3 PRKN PRKACB MC4R MRPS18B GJA9 FKBP8 KAT2A TCEA1 OR51D1 LIMD1 AGRN GRIK2 POLR2G TUBGCP4 SGO1 H2AZ1 IL36R H3-4 IL22 IRS2 OCRL APLN SPOCK3 AP2A1 TUBB4B AP1G1 USP17L8 DYNC1LI1 DYNLL2 SNAPC2 KIF3A NCOA6
Column: medi-104-e44002-s001.xlsx-Supplementary_table_6-Gene_272

Genes (47): RAF1 VTN SMARCA4 OR13G1 H4C3 UBB WWP1 H4C15 BET1 AHSG OR13D1 HSPA4L MRPL53 COL2A1 NUP85 GNAI1 NAGLU RHCE LAMA2 TAC3 PPARD CD55 RPL27A ATG3 AKR1D1 FOXP1 RAB1A PSMB9 SLC36A1 DDIT4 DYNC1I1 CALM1 NHEJ1 LPAR3 PIP5K1C NCSTN IL33R PSMD13 RIT1 MAU2 BUB1 MED26 CCR10 HCN1 FGF16 RPL13 KIF3A
Column: medi-104-e44002-s001.xlsx-Supplementary_table_6-Gene_273

Genes (48): EEF2 CENPO CAMK2D CEP290 PRR5 SEM1 ADM2 OPRM1 ALDOC ARHGAP27 IL18R1 ST8SIA2 TGFA VPS25 TRAPPC2 RIMKLB SLC12A4 ANAPC10 USP17L19 RASGEF1A TUBA1B ZNF419 PRELP OR9A2 UBE2L3 HDAC5 H3C12 GNGT2 PSEN2 MMP1 EIF4G1 H4C14 OR2L5 NF1 NOD1 JCHAIN FANCA ING5 ACADS LPAR5 CDC16 ADCY1 CD14 YWHAG NMUR1 PLAC8 GTF2F1 PRC1
Column: medi-104-e44002-s001.xlsx-Supplementary_table_6-Gene_274

Genes (47): IL18RAP YWHAE PLCG1 H3-3B TUBGCP2 GPHB5 UBE2E1 H4C12 ATP6V1C2 FZD5 VPS37C TRAPPC4 ABR THOC2 PSMD12 MCRS1 SRC LAMTOR3 CCNA2 USP17L22 RGS19 KCNV1 MED13L MAPK14 EXOC4 USP42 ADAM23 MAN2A2 CCNE1 OR6Y1 ING2 MT-ATP6 SLC12A5 IQGAP2 RPL3L NNMT RNF34 PTPN12 FGF3 DRD1 POM121 TRIM69 PSMB8 GPX8 GNAZ H3C14 ACTR1A
Column: medi-104-e44002-s001.xlsx-Supplementary_table_6-Gene_275

Genes (48): SDC1 ACOT9 TRAPPC4 GPI IHH CLIP1 OR11L1 USP7 DOK3 RPS27A ATG12 RPS2 PRKACG PRELID1 H2BC14 CDK1 KRAS NFKB1 POLR2G ARHGAP35 RNF114 LIF ZNRF1 MAP2K6 PNOC CHRM5 ADORA2A IFT54 PSMD12 SPSB1 PSMB10 PRKAB2 RPS29 OR2AP1 ATP8A1 COL27A1 C1GALT1 C3AR1 ACTR3 DNA2 USP17L17 FANCM H4C11 RPL23 SOD2 FUT4 CITED2 H2AC18
Column: medi-104-e44002-s001.xlsx-Supplementary_table_6-Gene_276

Paper: PMC12384828 (part 15 of 21)
